Gene lists read by software from the paper's tables and supplementary files (Rummagene). Names were converted to human gene symbols, whatever the organism studied; row order is not kept.

Genes (7): F2, F9, ATP5PF, F7, F3, F5, F8
Column: DARU-18-221.nxml--Formulation_Code; DARU-18-221.nxml--Formulation; DARU-18-221.nxml--Code
Caption: drug release profiles of DOM from transdermal patches are represented in figure 3 and **table 4**  In vitro Release, Ex vivo Skin Permeation, Flux, Permeability Coefficient and Lag time of DOM bilayered transdermal patchesF1F2F3F4F5F6F7F8F9

Paper: PMC3304359
